Gene lists read by software from the paper's tables and supplementary files (Rummagene). Names were converted to human gene symbols, whatever the organism studied; row order is not kept.

Genes (43): BCL6, CCL2, CCR7, CCR8, CD163, CD19, CD2, CD3D, CD3E, CD68, CD79A, CD86, CD8A, CD8B, CTLA4, FOXP3, GATA3, GZMB, HLA-DPA1, HLA-DPB1, HLA-DQB1, HLA-DRA, IL10, IL13, IL17A, IL21, IRF5, KIR2DL1, KIR2DL3, KIR2DL4, KIR2DS4, KIR3DL1, KIR3DL2, KIR3DL3, LAG3, MS4A4A, STAT1, STAT3, STAT4, STAT5A, STAT5B, STAT6, VSIG4
Column: ijms-25-00489.nxml--Gene_Markers
Caption: macrophage, NK cell, DC, Th1 cell, Th2 cell, Treg cell, and T cell exhaustion (**Table 6**)  Correlation analysis between GLIS1 and markers of immune cells in PRAD by TIMERCD8ACD8BCD3DCD3ECD2CD19CD79ACD86CD115 (CSF1R)CCL2CD68IL10INOS (NOS2)IRF5COX2 (PTGS2)CD163VSIG4MS4A4ACD66b (CEACAM8)CD11B (ITGAM)CCR7KIR2DL1KIR2DL3KIR2DL4KIR3DL1KIR3DL2KIR3DL3KIR2DS4HLA-DPB1HLA-DQB1HLA-DRAHLA-DPA1BDCA-1 (CD1C)BDCA-4 (NRP1)CD11c (ITGAX)T-bet (TBX21)STAT4STAT1IFN-γ (IFNG)TNF-α (TNF)GATA3STAT6STAT5AIL13BCL6IL21STAT3IL17AFOXP3CCR8STAT5BTGF-β (TGFB1)PD-1 (PDCD1)CTLA4TIM-3 (HAVCR2)GZMBLAG3PDL1 (CD274)

Paper: PMC10779070
